Paper: PMC5654143
Source: Rummagene, which extracts columns of genes from supplementary tables. Genes are given as human symbols even where the study used another organism, and not in the table's order.

Column: 12885_2017_Article_3667.nxml--Gene
Caption: For the total RNA extraction, 1.5 × 106 NCI-H**4**  Primer sequences and annealing temperatures of genes used in this studyBCL-2 L1p53BAXBAKVEGFCOX-2GAPDH
Genes (5): BAK1 BAX GAPDH PTGS2 VEGFA
